Paper: PMC11041750 (part 3 of 3)
Source: Rummagene, which extracts columns of genes from supplementary tables. Genes are given as human symbols even where the study used another organism, and not in the table's order.

Column: 44161_2022_208_MOESM3_ESM.xlsx-CD8_T_cells_-_C10_DEG-CD8_T_cells_-_C10_DEG
Genes (45): ITGA4, PURA, CD8B, CD2, SPSB3, CD74, DDB1, SLC66A3, EIF5A, CLPTM1L, TCF12, STOML2, TC2N, HEBP2, ANXA1, GZMA, CXCR6, IL7R, RASSF5, CERK, GNLY, CD8A, CD81, CCL5, STRAP, SYF2, UBE2V1, S100A10, CD6, AHNAK, ERN1, S100A4, SAMSN1, GPR183, SNX5, SCAMP2, YPEL3, C12orf75, IL32, GZMK, TAGLN2, NDFIP1, LYAR, GRAMD1A, PSMD11
